Paper: PMC8964196
Source: Rummagene, which extracts columns of genes from supplementary tables. Genes are given as human symbols even where the study used another organism, and not in the table's order.

Column: CDTP2022-4559809.nxml--Gene
Caption: and function of genes responsible for encoding ion channel protein are also summarized (see **Table 2**)  Natural product active components' regulatory effects on the genes responsible for ion channel proteinsSCN5AKCNB1KCND3KCNE1KCNH2KCNJ2KCNQ1KCNN3hHCN4SK3CACNA1CCACNB1RyR2GJA1GJA5ATP2A2
Genes (13): ATP2A2, CACNA1C, CACNB1, GJA1, GJA5, KCNB1, KCND3, KCNE1, KCNH2, KCNJ2, KCNN3, KCNQ1, SCN5A
